Paper: PMC10509227
Source: Rummagene, which extracts columns of genes from supplementary tables. Genes are given as human symbols even where the study used another organism, and not in the table's order.

Column: 41467_2023_41609_MOESM4_ESM.xlsx-Figure_S9a-Unnamed_1
Caption: Source Data
Genes (5): CCL2, FGF2, HGF, IL6, VEGFA
